Gene lists read by software from the paper's tables and supplementary files (Rummagene). Names were converted to human gene symbols, whatever the organism studied; row order is not kept.

Genes (59): AHCYL2, AHSA1, ARMC6, BIRC7, CACYBP, CALU, CCNG2, CCT5, CCT7, CCT8, CDV3, CRELD2, CRYAA, CSAD, DNAJB1, DNAJC3, EIF1, EIF5B, FKBP4, FUS, GHITM, GRHPR, GRPEL1, HIF1A, HMGB1, HNRNPAB, HNRNPLL, HSP90AB1, HSP90B1, HSPA5, HSPA9, HSPBP1, HSPE1, ISYNA1, MCUR1, MKNK1, PDIA3, PDIA6, RC3H1, RUVBL1, SLC1A5, SQSTM1, SRP54, SRPRA, SRSF10, STIP1, SUGT1, TBCB, TMBIM4, TMBIM6, TMED2, TRIM59, TUBB4A, TUBB4B, UBE2V2, UBFD1, UNC45B, WBP2NL, XBP1
Column: 12864_2025_11680_MOESM1_ESM.xlsx-Table_S3_BMC-Unnamed_1; 12864_2025_11680_MOESM1_ESM.xlsx-Table_S6_BMC-Unnamed_2

Genes (10): AHSA1, CSAD, FUS, HNRNPAB, HSP90AB1, HSPA9, SRPRA, SRSF10, WBP2NL, XBP1
Column: 12864_2025_11680_MOESM1_ESM.xlsx-Table_S7_BMC-Unnamed_1

Paper: PMC12070547
